Paper: PMC6096185
Gene lists read by software from the paper's tables and supplementary files (Rummagene). Names were converted to human gene symbols, whatever the organism studied; row order is not kept.

Column: ol-16-03-3833.nxml--Gene; ol-16-03-3833.nxml--Unnamed_2
Caption: call rate and P-value (exact test) for HWE, for each SNP, are presented and **Table II**  Genotype call rate and exact test for HWE of each SNP in the current studyGeneFASTNRC6CTMC8DMC1DUTSULF1TMC8/TMC6OAS3GTF2H4IFNG
Genes (9): DMC1, DUT, FAS, GTF2H4, IFNG, OAS3, SULF1, TMC8, TNRC6C
